Source: Rummagene, which extracts columns of genes from supplementary tables. Genes are given as human symbols even where the study used another organism, and not in the table's order.

Genes (52): AKR1C1, ALDH2, ALDH5A1, ALPG, ATIC, ATP1A1, ATP1A2, BCL2, CASP1, CASP3, CCND1, CMPK1, CRBN, DHFR, ESRRA, ESRRG, FDPS, FKBP1A, FXYD2, GART, HDAC1, HDAC2, HDAC3, JUN, MTOR, MYC, NR1I2, PCNA, PPARG, PRKAG3, PSMB1, PSMB5, PSMD1, PTGS1, PTGS2, RARA, RRM1, RXRA, RXRB, RXRG, SERPINE1, SLC29A1, SMO, TNF, TOP1, TOP1MT, TP53, TUBA1A, TUBB, TUBB1, TXNRD1, TYMS
Column: pone.0322546.s003.docx-0-gene_symbol

Paper: PMC12058034
